Paper: PMC7705451
Gene lists read by software from the paper's tables and supplementary files (Rummagene). Names were converted to human gene symbols, whatever the organism studied; row order is not kept.

Column: EMBJ-39-e105606-s008.xlsx-Sheet1-Unnamed_1
Caption: three chromatin IP experiments detected the interaction of BAZ2A with another cohesin component, SMC1 (**Table EV6**)  Table EV6  Click here for additional data file
Genes (111): SMARCA4, SMC3, BRD4, SMARCC1, TRIP12, MYBBP1A, RIF1, MTA3, ADNP, BCLAF1, DDX17, BLM, HNRNPL, TRIM28, POGZ, INCENP, TPX2, UBA52, HELLS, HNRNPA3, H3C1, DNMT1, HCFC1, SUZ12, MBD3, DEK, HNRNPA2B1, MATR3, HMGN1, RBBP4, RBM14, MCM2, SUMO1, HSPB8, BAZ2A, NOP2, SRSF6, CHD4, THRAP3, MCM5, NONO, DDX39A, TOP1, SRSF3, H4C1, MCM7, FLNA, SMC1A, BRD2, TMOD3, EEF1A1, H1-5, RCC2, ZMYM4, SMARCD1, MORC3, CBX3, MSH6, SUPT16H, MSH2, SUMO3, RCC1, NPM1, KIFC1, PDIA3, NOP58, RPF2, TOP2A, SIN3A, HSPA8, LMNB1, PCNA, DPPA2, RSL1D1, SPIN4, DHX9, PSIP1, TRIM24, TAF4, ANLN, H2BC3, NUCLEOLIN, ATRX, ARID1A, MACROH2A1, NSD1, SMARCA5, HNRNPM, SMC2, GLYR1, H1-4, HNRNPK, TET1, DDX21, GATAD2A, SETX, PBRM1, MCM6, TMPO, CENPV, MKI67, LBR, HNRNPU, GATAD2B, RSF1, REST, FBL, STAG2, ZNF280C, SRRM2, SALL4
